Paper: PMC6938602
Gene lists read by software from the paper's tables and supplementary files (Rummagene). Names were converted to human gene symbols, whatever the organism studied; row order is not kept.

Column: 12909_2019_Article_1913.nxml--Participant_number
Caption: The sample included **1**  Participant characteristicsF1F2M1M2M3F3F4F5F6M4F7F8F9F10F11
Genes (9): F11, ATP5PF, F5, F8, F2, F3, F10, F7, F9
